Paper: PMC2874577
Source: Rummagene, which extracts columns of genes from supplementary tables. Genes are given as human symbols even where the study used another organism, and not in the table's order.

Column: mv-v16-874.nxml--Gene
Caption: these microsatellite markers. The primer sequences were obtained from NCBI and are presented in **Table 1**  Microsatellite markers for the known 20 loci reported to be associated with ADCCFOXE3GJA8CRYGCCRYGDCRYGSBFSP2GCNT2EYA1PITX3PAX6CRYABMIPGJA3CHX10HSF4MAFCRYBA1FTLCHMP4BCRYAACRYBB1CRYBB2CRYBA4
Genes (23): CRYBA1, EYA1, GJA8, VSX2, CRYGC, GJA3, PITX3, GCNT2, CRYAB, FOXE3, HSF4, MAF, MIP, CHMP4B, CRYAA, CRYGD, FTL, BFSP2, PAX6, CRYBB1, CRYBA4, CRYGS, CRYBB2
